Gene lists read by software from the paper's tables and supplementary files (Rummagene). Names were converted to human gene symbols, whatever the organism studied; row order is not kept.

Genes (6): ARSG, BDNF, LNPK, NALCN, OR4B1, OR4X2
Column: Table_1.docx-0-Gene
Caption: and controls. The MAF in our population was consistent with 1,000 Genomes in PubMed (**Supplementary Table 1**)  Click here for additional data file

Paper: PMC8901603
